Paper: PMC11286701
Source: Rummagene, which extracts columns of genes from supplementary tables. Genes are given as human symbols even where the study used another organism, and not in the table's order.

Column: 11033_2024_9762_MOESM1_ESM.docx-0-Unnamed_0
Genes (5): COL2A1, ACAN, SOX9, ADAMTS5, MMP13
